Paper: PMC10331135
Gene lists read by software from the paper's tables and supplementary files (Rummagene). Names were converted to human gene symbols, whatever the organism studied; row order is not kept.

Column: fonc-13-1162644.pdf-3-Unnamed_0
Genes (11): ATM, BARD1, BRCA2, BRIP1, CHEK1, CHEK2, FANCL, PALB2, RAD51C, RAD51D, RAD54L

Column: fonc-13-1162644.pdf-4-Gene_name
Genes (9): ATM, BARD1, BRCA1, BRCA2, BRIP1, CHEK2, PALB2, RAD51C, RAD51D
